Paper: PMC4620651
Source: Rummagene, which extracts columns of genes from supplementary tables. Genes are given as human symbols even where the study used another organism, and not in the table's order.

Column: 13059_2015_790_MOESM2_ESM.xlsx-Sheet_2_-_Post-dom_fixed-Unnamed_17
Genes (108): TOP3A, CSAD, LEMD1, ZNF423, CCAR1, CYLC1, FBXO44, CENPI, ITM2A, ARMCX5, STK25, STK17A, APOC2, TBC1D4, DDX21, RMND1, ADAM18, KLC3, PPEF1, NPBWR2, CEP78, SLC35A2, PALM, PDHA1, FARP2, KLF12, SLC7A3, RPS27, DGAT1, MAB21L2, TARDBP, VASP, GJB1, PDZD11, SPNS3, CBFB, SMPX, MIDN, ACSF3, POF1B, RALB, TMSB4X, SGSH, ZNFX1, CCR1, YIPF6, SHMT1, DNAH12, FATE1, APOC4, STK31, FBXW9, TIMM17B, TEX11, SLC26A11, VSIG1, HSD17B10, WNK1, LMO3, HSF1, CLIC2, SATL1, CDKL5, OPRL1, COL28A1, SHROOM4, OTUD6A, PTEN, INSRR, SEMA3C, GPR174, CARD14, EPB41L1, DCUN1D1, MCCC1, CNOT4, SLC22A4, UBA1, DHPS, VANGL2, OR2AP1, RPS25, SRPX2, OBI1, CLPTM1, HNRNPDL, COL4A6, RTL3, PRPF39, SPOCD1, ATG4A, PSMD10, MYT1, RAD51AP2, INHBB, DEUP1, MEOX2, SLC2A1, FHL3, TSGA13, DPH5, HHIPL1, UBE2A, PMP22, OR14C36, TFAP2A, PLA2G4D, PYY

Column: 13059_2015_790_MOESM2_ESM.xlsx-Sheet_3_-_Post_dom_near_fixed-Unnamed_17
Genes (159): HHIPL1, DEUP1, SLC35A2, TSGA13, FARP2, SPOCD1, VANGL2, WNK1, SEMA6B, SLC9C2, PDHA1, MIDN, PRDX6, CENPI, SEMA3C, MEOX2, ACSF3, GPR174, CYLC1, CCR1, SHROOM4, ADAM18, CNST, TARDBP, SP140L, GBGT1, PMP22, OBI1, DDX21, HSF1, TEX11, KLC3, TOP3A, RALB, ITM2A, EXOSC10, CCDC27, DCUN1D1, DTX4, SEPTIN7, VASP, NCCRP1, DPM2, ITK, OR2AP1, UBA1, OR14C36, LMO3, RAD51AP2, CBFB, RIPPLY1, COPS2, CSDE1, APOC2, APOC4, MAB21L2, SRPX2, CSAD, CLASP1, HNRNPDL, POF1B, ARMCX5, DOP1A, ZNFX1, ZNF423, MYT1, VSIG1, JAKMIP2, PYY, FHL3, SATL1, CCAR1, STAMBP, DYNLL1, EPB41L1, KATNA1, RPS27, FBXW9, OTUD6A, CHCHD3, TM4SF18, SLAMF7, RHCG, DGAT1, CARD14, HSD17B10, CD37, LDLRAD3, PDZD11, CMTR2, PTEN, AGO4, SBNO2, TFAP2A, CDX2, ATG4A, CLIC2, PLA2G4D, RELN, SMPX, COL4A6, TRIM45, STK31, TBC1D4, SHMT1, SLC7A3, RMND1, ELOVL7, TMSB4X, INSRR, CDKL5, DNAH12, CLPTM1, MCCC1, OPRL1, LEMD1, RPS25, CNOT4, INHBB, CNGA4, SLC22A4, PRG3, FHIP1B, MOB4, NPBWR2, GJB1, PALM, DHPS, PPEF1, PAX5, PRPF39, FATE1, PSMD10, PIP4K2B, DDX17, ZNF8, CYB5R2, C3, SGSH, KLF12, SPG11, STK17A, COL28A1, TPRG1L, ERBIN, YIPF6, TIMM17B, SPNS3, TAGLN2, SLC2A1, FBXO44, GOT1L1, RTL3, STK25, PSMB3, SLC26A11, DPH5, CEP78, UBE2A

Column: 13059_2015_790_MOESM1_ESM.docx-1-Aurochs_sequencing_library
Genes (5): C2, C3, C4A, C5, C6

Column: 13059_2015_790_MOESM1_ESM.docx-10-Gene_symbol
Genes (5): POF1B, DGAT1, CMTR2, SATL1, COL4A6

Column: 13059_2015_790_MOESM1_ESM.docx-13-Gene_symbol
Genes (93): ENO1, EIF4A3, SH2B3, FATE1, COA1, EPHB2, AHCYL2, CREBBP, USP26, BMP2, SGSH, GPR173, MTMR1, ATG4A, RNF213, SATL1, DNASE1, DDX50, UBIAD1, STK17A, GAB3, TFCP2L1, MAMLD1, CCT6A, ATP5MK, POF1B, AMD1, CARD14, NSDHL, TSPAN33, STOX1, CDK19, APOOL, CNGA2, INHBB, RERE, HCN1, CLPTM1, DDX21, CMC4, BRWD3, APOC4, CEP78, GABRQ, SLC9A7, GAA, TRIM59, NAA60, ZNF711, HUWE1, PSMD10, ANGPTL7, CHST7, APOC2, FUNDC2, RPS6KA6, TBC1D16, F8, SLX4, MPP1, PCDH19, SLC35F4, SH3KBP1, BTBD10, SHMT1, HSD17B10, CHCHD3, TSPYL2, VSIG1, CYP19A1, CETN2, CD99L2, SLC45A1, BRCC3, DKC1, MACF1, KPNA4, SMO, MTOR, APOE, TBL1X, SMCR8, FBXL4, SMC1A, PSME4, SMC4, MAP3K15, RIBC1, SLC26A11, LIN52, MTM1, TRAP1, IFT38

Column: 13059_2015_790_MOESM1_ESM.docx-17-Gene_Name
Genes (91): CSN3, IL6, APOA1, ALB, MSTN, TLR4, ASIP, YWHAB, MGRN1, TICAM1, TLR10, GHR, GNAS, ARHGDIA, SLAMF6, MITF, RAB3A, MSR1, ZIM2, RTL1, GRB10, PMCH, PEG10, PCYOX1, STATH, EDNRB, RASGRF1, DCT, PTX3, PGLYRP1, CAPN3, GNB1, IGF2, ATRN, NFKB1, SLAMF1, STAT3, CSN2, IGF2R, IGF1R, STAT5A, NPY, CD40, IL1B, GH1, RAB11B, PIGR, CSN1S1, DBH, LALBA, CAPN1, DRD1, CAST, SERGEF, DRD2, AHSG, APOE, AGRP, SAR1B, TLR6, HTR2A, CAPN2, PEG3, TLR2, CD46, PRNP, RAB3C, FASN, S100A2, SAR1A, LTF, IFNG, SLC24A5, INS, TYRP1, R3HDM1, DGAT1, ABCG2, KIT, STAT1, TYR, MC1R, GSTT1, MAOA, RAB18, SLAMF7, TBC1D1, POMC, CD14, SLC6A4, RAP1B
